Source: Rummagene, which extracts columns of genes from supplementary tables. Genes are given as human symbols even where the study used another organism, and not in the table's order.

Genes (6): PARP1 MRPS12 DNMT1 SGSM1 PCBP1 SNRNP200
Column: medi-102-e36265.nxml--Gene_symbol
Caption: The abbreviations, full names, and functions of these 6 hub genes are listed (Table **3**)  Functional roles of 6 hub genesMRPS12PARP1SNRNP200PCBP1SGSM1DNMT1

Paper: PMC10681454
